Gene lists read by software from the paper's tables and supplementary files (Rummagene). Names were converted to human gene symbols, whatever the organism studied; row order is not kept.

Genes (22): ABCG2 ANTXR2 ANXA5 BMP3 BMPR1B CCNA2 DCK FGA FGF2 HPGD IBSP IL15 IL2 PLK4 PRSS12 SFRP2 SPARCL1 SPP1 SSTR1 UCP1 UGT2B17 UGT2B7
Column: v1.xml-Table_5-Symbol

Paper: PMC3356567
